Paper: PMC9772349 (part 2 of 5)
Gene lists read by software from the paper's tables and supplementary files (Rummagene). Names were converted to human gene symbols, whatever the organism studied; row order is not kept.

Column: 41467_2022_35388_MOESM10_ESM.xlsx-Venn_OL-Unnamed_3
Caption: anatomic regions is shown in Venn diagrams for OLs (Fig. 6a and Supplementary Data **8**)  Supplementary Dataset 8
Genes (1019): ABCB7 NDUFB3 RAN ESD SIN3B JUND HUS1 RFT1 MRPL42 ADNP2 RANBP10 FBXL13 SNRNP40 CCDC186 ABCD3 ABHD18 TMEM126B TPD52L2 NUP93 XPOT NUP155 CIB1 ELP6 SPRTN FTL PROSER1 ALYREF ATOX1 NUCLEOLIN TAF13 C1orf198 ATP6V1E1 LSM6 SCLT1 CEP43 SUMO1 ATXN1L CENPQ ZNF460 CEBPG MELTF METTL17 RPS9 SMU1 SELENOF SLTM MMAB ZNF84 PSMD3 COX7B ATG10 GLUL CCDC9 RPS12 NOL9 AASDH DRG1 ZCCHC10 PSMA7 PARP1 FAM50A ZNF232 CASP9 RBMS2 AP3M1 UTP18 CNOT10 TXNDC16 FXN SERF1B C14orf119 PACSIN2 EIF4H IFNAR1 ADHFE1 DTX3 PLAA PARP12 SLF1 ALKBH2 RIOK1 NUP133 EMC7 MRTO4 SMDT1 ZNF138 SLX4 ETNK1 NOL11 WDR91 NDEL1 LIAS LTN1 GTPBP4 SART3 MED17 NOC2L CHMP2A API5 MAT2B PSMC6 HIF1AN COG2 ZNF584 PFDN6 SLC30A7 B2M SPATA6L VPS4B NPRL2 HSD11B1 BTN3A1 SHLD1 TUBGCP4 EXOSC9 NSUN4 TRAPPC2 SEMA3C BPHL PPP2CA RASIP1 DPP8 POLR3G H2AZ1 SLC20A1 CEP83 ELOB ATP6V1D S100A16 ZFYVE27 RAB11FIP1 NUDT8 HEBP1 RPS4X ATP6V1G1 NOL7 DSTN DDR2 SRSF2 GRB2 GART HMGN5 NGDN ZFP3 CHAF1B CNOT8 INTS9 PYGO2 RPS13 CDKN1C CPSF3 NANS CPPED1 HEXIM1 LARP6 CRNKL1 HEATR5B IQCE MECR UBALD2 CIAO2B CMPK1 PES1 CYB5B DNTTIP2 CYCS H1-10 TRIT1 SBDS SF3B6 SF3A3 CCZ1B BORCS8 RPL27A CDADC1 TUBE1 POLR1B HNRNPH2 NFATC2IP ARFIP1 AFG3L2 CKB NKAP FAM114A2 CTCF ZNF808 TCTN2 ERLIN1 ZNF121 SPICE1 MESD BLTP3B IFT38 ACTR3 H2AC19 GRWD1 ZBTB24 FOXP2 HIPK1 ALMS1 PHKG2 SETD9 DNAJC8 BCAS2 ULK4 COX6B1 TRAPPC11 USP19 BEX2 AK6 MRPS25 PSMB4 INPP1 FAM133A SETDB2 WIPI2 RXRG EIF3H HLTF AIMP1 MRPL3 LYAR POP4 RRN3 RPL8 GMFB RAPGEFL1 C2orf92 RALA ZNF765 BLTP2 MED14 STT3A MRPL1 SCYL2 PSMB3 ELMOD2 MYH15 SNRPD3 H1-2 RNF25 GDI2 SLC25A44 RRP1B PDCD7 RAB14 PLEKHM1 GPAM SOX9 KARS1 TAF1C COQ10B KANSL2 UBAP1 COX7A2 TOR1AIP1 SCO1 TRMO SLC7A6OS CCT7 MAP2K6 MLH3 RAB2B CCNT2 ATP13A3 PDAP1 CWF19L1 SFXN2 CEP85 RMDN1 LIPT1 DCXR COPS8 LGR5 RFESD GGACT AP1G1 ANP32B CFAP263 NDC1 BLM GSTT2B ZNF850 MET PMPCA DENND2B PUS7L GNB1L ZNF212 U2AF1 RBM42 RPL5 CHMP7 BRD7 ARHGAP42 LAMTOR3 CTR9 METTL8 CLK4 KNOP1 ACAT2 RIOK3 ARSG NOC3L G2E3 H2BC15 WDR45B UBL5 MCM3 TIMM23 GTF2B SAT2 ZCCHC17 VKORC1L1 CIZ1 SELENOW DDX1 RWDD4 EIF4A2 ZNF488 VDAC2 PIGG PDCD6IP GPATCH1 ACOX1 MRPL47 DHX8 RPL37 FERRY3 CATSPERE PSMB1 PLAAT3 RIOK2 BCCIP MED16 DDHD1 ZNF780A MRI1 MTAP H4C3 THUMPD2 VBP1 ADAT2 SYNE3 CAPZA2 MRPL50 MAP1LC3A GCDH AKIRIN1 CNNM4 ATP6V0D1 CLVS2 MRPL39 MVK BTBD1 CTSL SNX8 RPS21 RNF8 SUCLA2 ERCC1 NR2C1 RECQL STK36 REXO4 DNM1L TSLIG2 PITHD1 MCM6 FRAS1 PFN1 ESRRG NECTIN3 DCTN4 PIN4 RPL36AL CCDC149 GDPGP1 AP2S1 DCAKD ZNHIT1 RPS28 BTF3 ZNF18 HADH TTC7B SNW1 SEC14L2 WDR3 MBIP COPS9 S100A1 ENY2 NPHP1 DHX16 ZNHIT6 RPL38 PHF12 RLIG1 PAX6 POMT1 NUFIP1 RAD54L2 RIN2 EIF5A ZCCHC4 EIF2S3 HOMER3 ATXN7L3B B3GAT3 HNRNPK DCTN6 DDX24 ALAD RPS29 KLHL20 ANKRD35 RNF185 RPAIN VAMP2 DUSP23 ZMAT2 CWC22 PHB1 RTCA EPB41L4A SLC4A1AP SPTLC1 RPL36 LRCH2 TCEAL4 DTX3L CETN2 SURF6 EML1 ZNF569 GTF2A2 RPL18 KIAA1143 ZNF646 VCPIP1 CRYAB HCFC1R1 ENTPD5 CCT2 WDR35 RPS6KB2 TRIM37 CAPZA1 CALU PIH1D1 TTC27 ZNF554 BHLHE41 IFI27L2 DNAJC10 AK2 TLN1 LTV1 GTF2F1 BLOC1S4 LSM7 AAMP DDX25 SDE2 IFIT1 INO80 POP5 TFIP11 SUCLG1 MED24 FBXO46 ZNF563 ANKMY2 CCDC12 RAD51C GPN3 SYAP1 UTP25 WDR47 SUPT16H SKP1 TMEM141 INTU NDUFS6 RBM17 ALDH6A1 QTRT2 FAHD1 PPIH NF2 H2AC20 TBCB LSM8 FBXO38 NDUFS4 ACOT2 SEC22B CCAR2 MRPS34 DDX18 SAP30BP ERF ZKSCAN8 HMGN2 NPM1 CEP57L1 RPE UBE2F WBP4 FBXW2 TMEM39A ATG5 CLINT1 MNS1 RPL22 CMTR1 ARL2 ECD ZC3H8 CINP TMEM248 OPA3 EPG5 SLC9A1 VSTM4 UFC1 TMEM60 EIF1B ZNF740 GPANK1 EBAG9 IP6K1 LPXN TIMM17A KNTC1 COX6A1 PAFAH1B2 PSMB5 USP16 AP5Z1 COPS5 TPH1 GABARAPL2 GNL3 MNAT1 CWC15 KRT10 PSMC2 MOB4 NDUFA6 TCIM TOB1 COMMD1 SNRPB2 PBLD RPL24 BEX4 RPP25 ZPR1 TRMT112 TMEM132A SLU7 CDK5RAP1 ZNF566 CNOT6 C8orf76 SYF2 SLC9D1 ZNG1F ZW10 SLC25A26 PSMD4 COA1 AGTRAP CS LCLAT1 UTP6 ATP6V1B2 EXOG RPL34 OTUD3 GPRASP3 SRP9 DHX29 CCDC124 SLC25A46 SERF2 SP4 RARS1 RPS27A TMEM184C ADPGK ORC5 DRC4 CRIPT SEC61B TMEM237 GOSR1 METTL14 RGN TMA7 SLC35A3 TASP1 ANXA5 ANXA7 DYNLT3 SNRPB IFI44L PDHX HMGN3 TGS1 PSMA5 DPY30 TMEM79 NACA MRPS26 SEC23A LACTB GADD45GIP1 AK9 ZNF507 MYL6 PATL1 R3HCC1L LIN7C SUGP1 TUBGCP3 FAF2 EFCAB6 ELOF1 TUBGCP2 NUDCD2 FARSB CEP120 PPME1 PSMD13 OTUD1 RTF1 DMAC2 SMC2 ZNF696 OAZ1 METAP2 COX5B PRDX3 ANAPC11 LRIG2 BRD3 NIFK SPATA7 DIS3 CDC5L ENOSF1 CTNNA2 TRAPPC4 ZMIZ2 ACAD9 RPL39 HMGXB3 BZW2 CEP20 CD63 PPARG DDX23 GCC2 ATPAF1 ACTR6 CHTOP WBP1L C10orf88 C1QBP ATAT1 CD2BP2 TMA16 ARK2N SPATC1L THG1L TRIP4 COA7 FAM161B BIRC2 CDC40 PDCD6 MYNN FAM43A ZSCAN29 MASTL RPL9 TRMT10C SEH1L KLHL12 ZNF883 CDK7 PRPF6 DHX36 GOLGA1 SERF1A UTP15 NDUFS2 METTL26 ABCF1 IFFO1 PSMB9 BTG2 RINT1 DNAJA2 EIF4E GRPEL1 PARP2 KAT8 ZNF266 ING4 NDUFB4 VAMP7 CNTN3 EXOC8 STX10 TTC12 CDV3 POLR3F RPS24 PIP4P1 NAT10 TTF2 USP8 RIMOC1 VPS16 DIABLO REL MCCC2 PIAS3 DTYMK ZNF28 SLC30A6 HDGF MAGOH AGL TTL EML3 DCUN1D3 KANSL3 PDCD5 RABEPK RPL36A USP38 PSMD11 ARHGAP12 USF2 URB2 TAF1B RABL3 GPATCH2 GOPC TUBGCP6 TXNDC15 ZNF559 ZNF346 TMEM62 NCK1 ASB8 ARPC3 CARD19 DDX46 PNO1 SPTY2D1 TMEM229B SPDYE6 INTS4 MGP NCAPG2 UHMK1 NUP54 GIGYF1 DECR1 GTF2H1 GTF2A1 PLAAT4 SLC19A2 RNLS CISD2 ESCO1 RNF150 DPF2 SNRPE PLBD2 HIKESHI TAF4B DRC11 RBM8A BTBD10 CCDC91 SIVA1 CDK9 TBK1 POU3F2 CYB5A NUDT5 NDFIP2 KCNC2 SMOC1 FANCL CSAD VIRMA DLD ANGEL2 SIGIRR ZNF527 CMSS1 SREK1IP1 PLEKHA3 PTCD2 MAGOHB PQBP1 NIT2 SEPSECS CLPP SUDS3 KIN MAP1LC3B RGPD4 LRP1B NUDCD1 CHLSN C4orf33 GNL2 SH3YL1 DBI CAP1 C9orf78 ATG16L1 GSTP1 PHF5A RPS7 PFDN5 VPS72 GFM1 STXBP4 CDC42SE1 CIAPIN1 POLR2B AP4B1 POLR3D SDHB PCDHB4 CHCHD2 FKBP14 PMS2 MED20 VPS11 ZNF736 MRPL20 TUBGCP5 TCEAL1 SPATA2 MTF1 FAHD2B PSMB7 CLYBL RSL24D1 AGO1 EIF3L LEO1 TOPBP1 KLHDC4 BZW1 LDHD FREM2 COA4 HSD17B10 DNAJC24 WDR11 RRP8 HELQ OTUD6B SNIP1 MTO1 STAT1 TRDMT1 RBL2 ZNF445 HSBP1 CSTB XYLB SNRPA1 WDR36 FNTA SAP18 GLRX2 CDC123 SIRT4 RABL2A SLC25A37 UBE3D YPEL3 VAMP4 CHAMP1 NSA2 SDHC HECA NFS1 CTNND1 ZNF449 ARMC9 ZNF506 CLTA SLC25A5 PMVK SNRPG FUOM SEC11A WASHC2C RBX1 M6PR SRP14 ANAPC7 COX15 WAPL UTP11 RAB28 CLN8 NFKBIB PSMD12 VPS39 DDRGK1 SPRING1 PRPF4 SLC9B1 TM2D2 KGD4 ZNHIT3 OLR1 ATP6V1A H2AC18 TAF1A NONO PDLIM3 BRPF1 NUP85 ISCA1 RFC1 COMMD6 NDUFAF5 HSD17B11 FIS1 SPG7 OTUD5 RLIM SIAE SPG21 AURKAIP1 TRAPPC6B FREM1 CROT ATG14 TACO1 ZNF175 RSL1D1 AIRIM MLX CCDC8 PHAX GLMN KCTD10 CDH13 AKNAD1 TIMM10 NDUFA12 AP1M1 MMADHC XPNPEP3 KLHL27 CCDC90B SPDL1 COX7C H3-3B MRPL48 TERF2 PSMG2 ALDH1A2 HDX MTMR9 ARMC10 UBP1 SP2 CA5B TRIM23 DYNLL1 IFI44 CDC25B RPF2 UCHL5 HSPBAP1 CCDC25 SNRPD1 WDR43 MRPL27 SRSF3 IK BRIX1 INTS2 ECI1 CASP8AP2 SIKE1 BANF1 DAZAP2 ZNF525 ZNF189 DCUN1D5 SENP1 DTWD1 SPRY2 EIF3J SMYD5 BUD13 CDC42EP3 DBT COPRS DDX10

Column: 41467_2022_35388_MOESM10_ESM.xlsx-Venn_OL-Unnamed_4
Caption: anatomic regions is shown in Venn diagrams for OLs (Fig. 6a and Supplementary Data **8**)  Supplementary Dataset 8
Genes (141): TMEM192 PPM1B EFCAB10 HARS1 FN3KRP AKT1S1 LATS1 PUS3 ZNF766 RRBP1 CYB5R2 GOLGA5 DDX52 CDK2AP2 ANKRD27 NOL8 TIAL1 ESF1 XRN2 SLC38A2 TAF3 NUP35 KRR1 MED23 ASNS SH2D6 TPT1 MPHOSPH10 ATP6V0E1 NDUFAF4 RBM7 TMX1 POLR1A ZNF345 ERP44 PIP4P2 H3-3A RALY ZNF830 ZNF383 HIPK3 CWC25 ZNF317 ATXN2L SCAP SFI1 HINFP PAXBP1 MIMS1 MITD1 ETF1 SUPT20H TTC23L ABCA1 GOLGA8A ZNF701 CSRNP2 RFC4 RPN1 ZDHHC15 WDR75 TECR RPS27L KIT ADAMTS1 PUDP CXCR4 HNRNPH1 WDR33 COPA OSTM1 EXOSC10 PRPF39 ZNF322 WDR12 MKRN2 CCNT1 RMND5A BECN1 GFPT2 SSB MAP7D2 COG3 S100A13 YME1L1 FNIP1 PDCD11 SOCS4 ZNF611 SRSF7 ZDHHC5 LSG1 ZNF143 CHUK UBA3 EIF2S2 WASHC5 PHGDH DIPK1C YTHDF3 NARS2 UGGT1 PIK3R4 EPB41 PNPT1 STK4 TXLNA SIRT7 AARS1 AUP1 NRDE2 ABCE1 TOR1AIP2 GBE1 RPF1 GDE1 UTP4 PRELID3A MORC3 ETFDH SCFD1 ZNF480 HERPUD1 SPOP DDX21 YBX1 ARL4A NUP214 POPDC3 COQ3 EPRS1 SAV1 ME1 COPS2 TAF12 ANKRD49 RBIS SGF29 CCNG1 RNF20 VTA1

Column: 41467_2022_35388_MOESM10_ESM.xlsx-Venn_OL-Unnamed_5
Caption: anatomic regions is shown in Venn diagrams for OLs (Fig. 6a and Supplementary Data **8**)  Supplementary Dataset 8
Genes (694): LGALS1 FAM184A RC3H2 RAB18 PPP3CB LSS FAM171A1 PPCDC SHQ1 MYBPC1 TAP2 PCBD1 AP3D1 CCDC57 AZIN1 PCNX4 ATP1A2 TYRO3 KIF27 CCNC PARP14 FRS2 NUBPL CRY1 MTURN RTN1 RTTN SLC38A6 ADK TENT5A EFR3B CEP135 PIAS2 INPP5F DSN1 RBBP4 DFFA RANBP3 CDC73 RRP15 ATP6V1H IRAG1 SLC17A7 CCT4 GLB1L2 POLR2A GJA1 EPS15L1 SMN1 L2HGDH HLA-DMA TP53BP2 MYRIP AGT EDEM3 RRP7A MOK JUNB CDC16 PROX1 MAPK14 TRAM2 AZI2 TIMM21 SNRNP200 POLB TMEM150C ORC2 HLA-E DNALI1 PPFIA1 MON1B SRGAP2B AAK1 RAB11FIP4 THRAP3 SMCHD1 ZNF264 C2CD5 PCDH18 PLIN2 CENATAC MLC1 SRSF5 ARHGAP11B MANBA ANXA1 NQO2 SPIDR ZCCHC7 USF3 KIFC3 TCF7L2 CAST CHAF1A EEPD1 GPS2 UBE2V1 TSPAN19 GIT1 CCDC14 ARHGEF3 MYOT NME7 POLR3C MCM3AP RBM25 RALBP1 TMEM117 GEM GRIA3 GATB RGS2 BLTP1 CBX5 LRIF1 RAB1A SNX9 SPOUT1 CSNK2A1 EMP3 ZCCHC14 PREPL WDR1 IPO7 LARS1 LPCAT2 ZBTB33 RBM10 PIKFYVE SNX24 TSPYL4 SMARCAD1 UBAP2L CTBS CREB1 DYNC2I1 NCOA6 ST8SIA5 CCDC77 BRD8 FOXO1 TAGLN2 PHYH WDR5 RPAP3 SGPL1 OXSR1 LRRN1 RNGTT DTNA POLDIP2 CRYZ DDX27 TLN2 BRD1 HELB C4B ACOT11 POLR3A RHOJ ARL4C USP42 TTLL5 TRAPPC13 IGFL4 PPP1R15A RGPD6 CAV2 MTCH1 GOLGA6L10 TNKS2 FOSB SORL1 HSPA8 GRM8 DROSHA PDE9A ZNF621 RFX2 BRWD3 SYNJ1 RASSF4 STARD9 PUM3 SWT1 EMP1 HDHD3 ATP10D GOLPH3L IFT122 EZR ZHX3 CHRM5 HLA-A PMP2 PAMR1 TCEA1 KLF6 RBL1 ZNF100 ABR PPP1CB TAF9B GTF3C1 ALKBH5 CD163 GULP1 H2AZ2 SASS6 PITPNB PI16 ARMC3 SLC8B1 RASL12 ING5 HEPH NKRF TENT2 WWTR1 WASHC2A PPARGC1A SARAF CCDC137 LRIG1 SCAMP5 EPHX2 WBP2NL ZFP36L1 ENO1 CAB39 PPP4R3A ICE2 KLHL28 PRICKLE2 HNRNPUL1 LHFPL6 ABCA5 SAP30 MLLT1 RAB6A IQUB FGD6 EYA4 CCDC82 GADD45A PHF19 DLG5 TNFRSF19 SRPX2 MYSM1 ST6GALNAC3 SP110 AQP1 NMT1 TSC1 ZNF483 NUP188 RPRD1B ITGB1BP1 GLCE HSPB8 AKT3 CAV1 PDCD10 DHCR24 HINT3 PRDX1 SRSF11 EFEMP1 KCTD3 TMEM273 SMAD7 NKAIN3 SPIRE1 ARRDC3 CD164 PIK3CB NBAS PEA15 BBS7 FDFT1 BCAR3 ZFAND2A IREB2 VPS53 CEP70 ESYT2 NKD1 PPIL6 MAOA DDX31 SLC29A3 NPIPB2 WWC2 HPSE2 CCNQ NRP2 GRIN2C NFATC1 SON EGR1 SPRED3 ACSS3 GRIPAP1 PGK1 FEM1C TCERG1 ID2 SIAH2 PLEKHB2 PTPRU RGPD2 CDKN3 UPF2 DCC LARP4B DAGLB SPARCL1 SACM1L NARF AEBP1 BMP2K AQP4 INTS6L TPM1 PSMB8 AP1S2 YWHAG GPIHBP1 LIN52 STAM TMEM255A YTHDC2 RUBCN SFMBT2 EFTUD2 MICALL2 IL6R APOL2 IDH3A DMGDH TPD52 EAPP SWAP70 PIK3C3 BTN3A3 DPYSL5 IVD PRLHR RALGAPA1 TRAK2 TRIM26 SMPD4 DGLUCY STX3 LIN9 WBP2 SYNDIG1 MIER3 GLI3 PTP4A1 FAM168B CHIC1 LMTK2 SLC36A1 EOGT ATP6V1C1 ADGRG1 TTC31 GRK3 S100A6 RBM3 KIFAP3 ANKDD1A PPM1A ARMC8 CCDC150 RHEB MRFAP1 TATDN1 COL18A1 SDC4 JAKMIP2 OCIAD2 BMAL1 KPNA6 PHF20 HLA-B SCCPDH FANCB ANLN SEC23IP CPNE4 SOD1 RPS6KA2 TES SSX2IP PIGA BCO2 BCKDHB TGFB1 PANK3 DNAJC7 TRMT11 FMNL3 ADAR ZRANB2 CEP295 SECISBP2 POT1 HSF1 TMTC3 AP2B1 HMGB2 CFAP36 TBPL1 SNX13 ATN1 CENPH GABRG1 ZNF841 FMR1 CSDE1 SRGAP3 NOLC1 COQ7 CUL5 MALSU1 CPE GTPBP6 TUG1 SRP54 SULT1A2 STX7 GNS EIF1AD GEN1 FAM167A MORF4L1 TBC1D32 FLNB CAPN2 GNA13 ABCA6 ZC3H15 SYTL2 LUC7L3 TGFB2 TMF1 RGPD1 TLK1 MOCS2 TRAF1 PARP9 TRIM24 ABI1 ACACB MTUS1 DRC10 UBA1 RHBDL3 NHSL1 TCAF2 ATP2B4 YWHAZ C6orf62 GALNT15 SCRG1 CENPP GPHRB FOXJ1 RCOR3 ATP6V0A1 ABHD12 SCARB1 ENTREP1 SPMIP6 ZMIZ1 SMPDL3A ZDHHC11 ITGAV SSBP3 BCAT2 PRRC2B KLC4 GTPBP1 KBTBD11 NUDT4 NARS1 STX18 HAUS6 ORC3 NAA35 ATPSCKMT NBPF9 FGD4 JAK1 DOT1L ACADSB RO60 SEC16A ANKRD18B LGI4 TRIM56 PPIP5K1 FRA10AC1 HTT TPP2 STMN1 DYNC1I1 LRRC8B CNTLN KCNN3 FGGY ATF7IP DDB1 ZNF708 MAP3K7 XRCC5 ANKRD18A CYSTM1 APLNR LRP2 DYNLRB1 KYAT1 SULT1C4 SNCA ACBD6 HAUS2 ATP11B KIF1A NRCAM GMPR CCDC136 PSAP ATP9B BMPR1B RNF152 SOCS3 MATCAP2 SPARC KMT2B DYNC2H1 TRIQK SLC1A3 ISG20 DACT1 SYNPO2 CDK14 PLOD2 RBM11 AHNAK PPIG TNPO3 VPS37B DBF4 SNRNP27 ZNRF1 BIRC3 APLP2 CCDC146 UBE3B LIX1 SEMA5A CASC3 GSPT1 NDUFA10 RNF19A USP45 NOAZFP SLC60A1 ABCC9 CFAP91 RFC2 KHSRP GPHRA FANK1 LPIN3 TCTN1 PCNP KLHL2 ATF7 SORD DUSP26 EIF1AX MRPS5 CEP162 SLC25A36 VSX1 ZNF714 DESI2 SMG6 PAFAH1B1 NCKAP1 RBM28 BTG1 MID1 NEMP1 GLIS3 PARG NOL10 COL19A1 PCM1 LRRC49 PAQR3 WIPF2 LRRC57 ARHGAP24 PAPOLG NAMPT IGFBP7 ANO10 SLC7A2 SMN2 SERPINI1 MRE11 STRN3 RAB31 COL27A1 ATG2B RAP1B GLG1 HLA-C FCHO2 GRB10 ANKRD6 TRNT1 PLA2G4C HUWE1 CFAP418 SLC2A12 PRDM16 RUVBL2 HYLS1 SUMF1 STON2 NEU3 FARP1 UBAP2 CMIP CCDC110 KIF3A USP14 TFB2M KIF20B CACUL1 USP9X SELENOP ATG12 FABP5 ARRDC4 TMEM67 CHM TSPAN14 PREP EML4 NAIP CNTNAP3 STAT2 SETMAR TRAK1 C1orf52 MRNIP ANGPT1 HNRNPD DHX15 SYNM UBB PRKRIP1 TSHZ2 DNAJB2 TMEM232 DMXL1 STX17 ADAMTS18 RIC3 ZDHHC21 FTH1 SHISA6 THAP9 DCP1A EFR3A DDAH1 SMAD4 CGNL1 PBXIP1 UHRF2 RPGR RNF114 MINDY2 HERC6 PCCA CD44

Column: 41467_2022_35388_MOESM10_ESM.xlsx-Venn_OL-Unnamed_6
Caption: anatomic regions is shown in Venn diagrams for OLs (Fig. 6a and Supplementary Data **8**)  Supplementary Dataset 8
Genes (912): GTF2I UTP20 DNAJC1 KDM6A SLC25A28 CLIP4 ANKAR JAKMIP3 FOS HSPD1 HSPA1L ZFYVE1 KCTD9 OGDH SMAD5 MIB1 HEXB CC2D2A CTDSP2 XPO1 LYST YARS1 DDX55 GLYR1 NOP58 FNDC3A FAM107A ARL9 CEP350 PGAP1 TPP1 ARFGAP3 XYLT1 USP36 INPP5A DDX11 EFHD1 MAPK8 ARHGAP5 ID4 RBM26 ACTL6A PHC3 TBCE FNIP2 SPG11 SIRAL1 SUPT6H SLC6A15 TTBK2 ITGB4 BAG3 HSPA4L AATF JMY NUP153 CASP7 CCDC117 AHI1 RBBP5 MPDZ ELAVL1 FAM120B TBC1D15 CTIF ZNF652 ADSL BBS2 OGA FKBP4 SLC16A4 TOB2 PLEKHH2 HECTD2 NKAIN1 TRA2B CHDH DARS2 NUP58 ANAPC16 BCL6 RNF169 REV1 NFKB1 KLHL18 P4HA1 PGBD5 DHX40 UBA2 HSPB1 USP53 ECE1 TSC22D2 FBXO31 HSP90AB1 FDX1 TARS1 RAP1A SAFB MARK3 CSF1 TRIM4 P3H2 FRMPD4 SHOC2 CCT8 ERGIC2 ANKRD11 CEBPZ SMYD3 FAM76B GEMIN5 SYNCRIP FBXL5 PLOD1 RC3H1 SETD2 UFSP2 TUBA1C FKBP5 ATG4B NT5C3A GIPC2 WDR62 DNAJC2 CNTRL RPTOR VASH2 HNRNPF APPBP2 JDP2 KIAA0586 TBC1D23 MTMR14 STARD7 C11orf58 CSRP2 MYO10 NAA16 TRAF6 SLC3A2 KIF5B CNBP MDN1 RAB21 GLUD1 BTN3A2 TCOF1 CHI3L1 B3GLCT DHFR DNAJA1 EMSY HYCC2 SDHA MGAT4C BRMS1L PCF11 MRPS6 MSI2 GAK HNRNPAB ICE1 ANKRD17 LRPPRC TCF25 NEK7 AHCTF1 ORC4 ABCD4 ZFC3H1 ARMCX5-GPRASP2 NPAT CYP20A1 CTNNAL1 IFT56 FUBP3 JADE2 HNRNPA3 CPEB3 RBM39 SRSF10 CROCC CDC14A HECTD4 HNRNPA2B1 ATRX USP10 CNOT1 RAB7A MRPL18 SBNO1 AHCYL2 CEBPD CHORDC1 USP15 MRPS14 CKS2 SLBP ITPKB USP33 TENM4 PTP4A2 WIPI1 XPO7 RPS6KA5 CCT3 PRDX6 IKZF5 SNX31 PPM1D DNAJB6 ATF3 PHIP ZFYVE26 CAB39L EPC1 GMCL1 TOP1MT CTDSPL CAMKMT MAT2A CACYBP CDKN1B NPTX2 PTBP1 DNAJB1 DPP10 FAM133B FGF1 MKNK2 UBR1 GPC5 SLC6A6 PUM1 MCCC1 ZNFX1 ACTN4 ZCCHC2 ZNF148 DPM1 CNOT2 ATP2C1 BRAF TEX14 RRAGD TRIP10 MKLN1 JMJD6 VIM FZD6 RARS2 MTF2 MYO6 PPM1E POR MED15 CBFB MCMBP EHBP1 CREBRF PUM2 TRAF2 PSTK RAMP1 KHDC4 PYGB SENP5 GTF3C3 RPS6KB1 PRKX NPFFR1 UBE2G1 DOP1A PDS5B BRD2 DDX3X HDAC3 NGFR FGFR1 ATXN7L1 HIBCH HNRNPH3 PLPP4 KLHL24 CXXC1 SPR SGIP1 WAC SERPINB9 RGS7 FLRT2 SNAPC3 TRPM7 HERC4 ZNG1B USP48 FOXJ3 OPHN1 THADA HDAC8 MGRN1 GON4L AP5M1 SPART MTIF2 ZMYM2 UBE2G2 ST13 HEATR1 TNFRSF12A ZFYVE28 SLC25A18 TASOR2 RHOBTB3 RANGAP1 PDE4DIP FBXO11 CRIM1 FAM91A1 CELF1 PRPF38A SLC24A4 MED13 SESN1 HNRNPU OR7C1 IVNS1ABP TBC1D8 MOB2 FEM1B DNER RAD18 EIF4G2 SRRM2 CHD2 SUGT1 GKAP1 AHSA1 RELA ZBTB11 WDPCP SPEN HEY2 EIF5 GALNT18 ITSN2 SENP6 KCNIP3 BBX ELK4 DEDD2 TXLNG LSMEM1 MFAP1 MPHOSPH8 TMPO SPP1 GADD45B ASH1L APOLD1 FAM135A OSBPL8 RBM23 ELP2 VAPA PTPRC IFITM3 CCDC138 AZGP1 GMNN MAFF ARID1A RSBN1L ARIH1 HSPH1 OGFRL1 SLC5A3 MBTPS1 HTATIP2 PHYHIPL BDH2 PRMT3 FRMD8 AMD1 DHODH UBR3 SUPT5H PKN2 TUBD1 BAZ1B MAPT KANSL1 LMNA PPP4R3B OGT TRAPPC8 YTHDC1 UBE2B ALDH2 NAV2 CCDC81 BANP ATOSA GADD45G ARHGAP26 RAF1 NUP160 CAMSAP2 VPS54 BCLAF1 PPP1R13B PNRC1 ARHGAP17 RALGDS PHYHD1 PNPLA8 PAPOLA RGPD5 PPP1R15B TMEM131 KRIT1 KMT2A PRR14L SNX3 MAFG TIMM44 CFAP161 PPIL4 CHPT1 DDX6 RAB12 KDM5A GDPD5 USP47 EIF5B DNAJB4 GEMIN2 SLC6A8 TXNIP ARRDC2 DCAF5 NFIL3 TRHDE DYRK1A BIRC6 LGR4 ADSS2 PRKDC YLPM1 LRRC58 STIP1 YY1AP1 FAM151B SERBP1 UBE4B PNRC2 PRKG1 HMGB1 KCNJ3 MIA3 APC EFNA5 GFM2 ARHGEF12 IFT172 PTPN13 IFRD1 DAP3 SLC25A53 SORT1 SERPINH1 ZNF106 SRSF12 RALGAPB EDRF1 ITPR1 LARP1 SLC9B2 SOX5 MID1IP1 KIF19 RNF10 TULP3 AFTPH SCAF4 RASSF8 FRMD4A KLF9 ATAD2 AKAP8 HBP1 RAB10 MGA FOXO3 AHCYL1 SQSTM1 PAK2 TSPYL2 NOP14 TLE4 B3GALNT2 ADGRV1 UBQLN1 PRP4K KANSL1L CREBBP HSPA9 DCLK1 NEBL TTC21B PPM1K SNAP23 CACNA1C PPP2R1B PIAS1 CALD1 FERMT3 EGFR HERC2 COG5 G3BP1 COQ8A BNIP3L EEF2K HERC5 THRA AGBL4 NRXN1 CPEB4 USPL1 FBXO34 GNG5 ERC1 PRPF8 PDE7A UBR4 TASOR KHDRBS3 CDKL1 LARP7 LRRC7 AFF1 LHFPL2 FAM185A CORO2B CALCOCO1 ZNF24 DHX9 COG6 C2CD3 CHD8 JADE1 ZBTB44 TMTC1 CARS1 BBS9 PPA1 PPP2CB RNF216 EPS8 UBC SREK1 GPBP1 CALCOCO2 ASNSD1 MT3 RNPC3 CCT5 WDR19 DGKE RIF1 ARID5B HERC1 NEK1 PRRC2C UBE2K NUP205 BTAF1 SEC31A TCEAL9 CRK FERMT2 DEK STK40 AGO2 MBD1 SORBS1 SOS1 ACIN1 EXOC5 IPO5 ANKS1A SPATA1 PI4KA TNRC6A THRB MBOAT2 NUDT9 PTPN11 AEBP2 PCGF5 WHRN BPTF PURA MAP2K4 CTNNA1 GTF2F2 UBXN7 SEMA4B STOM PTPRM KHDRBS1 PPID PRSS12 NRG3 TTR USP34 NEK4 ABHD5 TPR ATG7 CEP170 RUFY3 SGCD EED KCNH7 WDR26 IL17RB EHMT1 CCDC174 ARID4A GGA2 GALM PPP6R3 EPB41L2 MATR3 FAM135B TAF1D GAN RB1CC1 MFGE8 ANKFY1 MORF4L2 UBE3A USP37 SKIC3 DENND4C EIF2AK2 NUPR1 NUP107 TENT4B SNX25 MT2A RASGEF1B ALDH3A2 ABLIM1 DHX34 OPA1 NAA50 SMARCA2 IRF2BP2 MYCBP2 AQR ABHD3 KLF15 ZRSR2 BOD1L1 GOLGA4 NAA15 SUPV3L1 POLR2J3 LIN7A MCF2L YAF2 SELENOO ADCY2 SERTAD1 HADHB GPHN NFX1 SYNRG SLC14A1 NFATC3 PTGES3 RGS6 EGLN1 TAF7 SFPQ MAP4K3 ZFX MYO7A PLEKHA7 NUFIP2 MLXIP SCAF11 CUL3 CDON H4C8 LSM14A ZNF644 ERCC6 TMT1A ZNF281 RSAD1 ZNF473 PUS7 CDC42EP4 ECT2L ZDHHC11B FAM193A ZER1 POLD1 PDK4 CHD1 ATF4 MAIP1 JAM2 UTP23 B3GAT1 CCT6A SMG1 TNPO1 RELCH TCP1 ABCC5 NEMF HSPA12A FMO5 VPS13D MAP3K2 CCDC152 TAFA5 TRAP1 CDK13 EWSR1 IRS2 ABCA9 P4HA2 CDKN2C PTAR1 YY1 RNF168 SF3B2 BCL2 CLU TOP1 G0S2 CWF19L2 CRBN RBM33 CCDC62 BMS1 BAG2 PHF20L1 LARP4 SH3GLB1 HSP90AA1 VSIR RPA1 SGK3 SNRNP48 BDP1 KDM5C PHF3 PKIG RSF1 CNOT11 MT1G PNPLA7 HSPA6 ZNF839 GPATCH11 NUDC FUBP1 PER1 PRPF3 DENND4A PTCD3 MCL1 KALRN RPAP2 RSRC2 PPP5C PRPF40A HDAC4 METTL4 TYW5 MSRA ITPRID2 KLHL21 ZNF91 SIK2 WRN GTF2H2C ATP1B3 RNF213 PDS5A EFCAB7 CNOT4 PM20D2 DDX5 LRRC8A MTA2 MCMDC2 CCP110 SP3 SVIP MT1M MIPOL1 SPECC1 HIF3A OTUD7A CDIN1 SMC5 CEP126 TRIM9 ZZEF1 SYTL4 MT1E KAT2A HSPA1A SMC1A ATM CDK12 HFM1 RAD21 TTC19 FBXO32 RAPGEF3 AFF4 GIGYF2 MT1X CCDC88B RANBP2 PCMTD1 RALGAPA2 ST3GAL1 PRKCE GFPT1 CEP95 GYS1 KMT2E CCDC59 COL6A1 IST1 HSPA1B UBE2D3 ZBTB40 GTF2H2 TRPM3 EPHA7 NUMA1 UBR2 GFAP PPHLN1 NCOR1 MAPK10 CAMK2D PDZRN3 TMED5 RPS6KC1 AKAP9 ANKRD12 MBTD1 EIF3B ANKRD7 HNRNPC SLC7A11 PIK3C2A PITPNC1 ITGB3BP PPP6R2 HPS5 FXR1 ILKAP CYB5R4 PCID2 CSNK1A1 AFF3 SIRT1 TUT7 HDAC9 NAA25 NFAT5 ZFAND5 TSLIG1 GOLGB1 ZMYND8 HACL1 IARS1 SNX2 SAFB2 SLC7A6 SYNE1 SAMTOR MAP3K14 INO80D KLHDC2 GTF2IRD1 XRN1 VPS45 SRSF4 DNAJA4 HSPE1 ASAP2 NFKBIA PNISR VPS13C PLOD3 ITGB8 HSPA4

Column: 41467_2022_35388_MOESM10_ESM.xlsx-Venn_OL-Decreased
Caption: anatomic regions is shown in Venn diagrams for OLs (Fig. 6a and Supplementary Data **8**)  Supplementary Dataset 8
Genes (702): EGLN2 SDC3 LIMA1 GABBR2 AADAT ANGPTL2 PHTF2 MATCAP1 TPRG1L ACAT2 SEMA4F CITED1 ATP6V0D1 SMIM8 BACE2 ZBTB47 MTHFSD RALB ABHD8 ELOVL7 AP3M2 FNDC4 YWHAG ZNF627 PIGS PCDHB11 FXYD6 MEIS3 H2BC15 NRP2 TPTE2 LRRC47 CTNND1 DDAH1 ERAP1 PCSK1 PLXND1 ZDHHC22 COL4A5 RAB5B CSTF2T C8orf33 TMED10 MYLK SLC25A13 ATP6V1B2 IGFBP2 MAS1 CALB2 ZNF609 NAPB RCOR3 CYP2J2 ADA2 GDPGP1 DYNLT3 ADGRA3 CEP164 MAP1LC3A TGFBRAP1 LAMA4 EIF2S3 EEPD1 TUB OSBPL2 CTSD TAC3 UBE2L6 ZBTB22 DGKZ UAP1 SECISBP2L LRP2 CRLF1 RIMS3 TBL1X ADGRF5 VGF PLEKHM2 MAP2K6 IFT122 NPTXR TMEM54 PLCH2 DBNDD2 NOXA1 ATG10 TAB3 ADAP1 PRDX2 IRAK4 PNMA8B TMEM182 RHOJ ANKH KIAA1191 SERTAD4 PCDH19 MVB12B SCLT1 CETN2 ZNF708 GABRA3 APBB3 ETV1 STAT2 SYT13 COL19A1 PRKAR1A MTUS1 ATP6V1A NEK2 EFNB3 FABP5 IPMK ZNF85 NAP1L5 FNDC5 MRPL49 LGALS1 ZNF439 EPHB2 NUCB1 SLC25A20 DNAI4 RFK KATNB1 IL13RA1 PRPSAP2 EPCAM AKR1C1 SMIM10L2B YWHAZ AXIN2 RAB3B GPR162 AMIGO2 MAPRE2 WWP2 PIERCE2 GRIK4 PFKM PPIL6 PACSIN1 MMADHC AKAP13 LRRC8B HMGCLL1 MAPK9 ATP1B2 GFRA2 BAALC FRMPD2 CCDC171 PRTG ANXA6 GAL MRAP2 SORL1 SHISA2 CHMP2B TCEAL3 SLC30A3 INTU ACTN2 GTF2A1 ARHGEF1 TSPAN10 STUM PLD3 MBLAC1 ITGA2 TMEM59 LRRC42 SLC16A7 C1orf216 CHTOP EPS15 HMCES GPR107 NUPR2 SMIM1 ELN NUDCD3 SLC26A8 CLSTN1 BCKDK SLC7A14 CCKBR GARNL3 MAK16 YWHAE SPARCL1 YKT6 ZNF442 PRR13 IFI16 B4GALT2 IGFBP6 ARL4C KIAA0513 PNMA6F FJX1 CYBRD1 FMNL3 CEP192 STK25 SAMD4A PNMA8A MAD2L1 SLN ZNF280B STK32C GGCT GNG13 RASL10A CD24 MSMO1 BDNF PER3 LUC7L2 TNFAIP2 TRIM36 VAMP1 PFKP EIF5A BRD9 MARCKS PLAG1 SLC43A2 CRISPLD1 BCL11A ELOVL6 LYPD6 DDX24 MVK SVOP TRPV1 LMO4 SLC22A17 EGR1 CHCHD1 GAS2 WBP2 USH1C FBXO15 MACROH2A1 STX16 TTC9B CCDC136 EFHC1 RPS29 MGLL RSPH1 HLF SLC60A1 PRKAG1 AACS CC2D2B SYT1 C1orf159 BRF1 CLYBL MISO1 ANXA7 STEEP1 UBE3B FAT1 CCDC25 TEF ZMAT1 SRGN SPIN1 PARN TMEM132A APC2 PPP1R3E TBC1D2 ZNF681 ADAMTS13 NEIL2 COL18A1 NCBP3 FAM47E OMA1 DCAF16 DCAF8 ADAM11 TCEAL6 ENPP6 PTPRS INAFM1 U2SURP DNAL4 WARS1 TMEM154 HMGCR FAM241B BEST1 ARHGEF28 ARMC3 FGFR4 HIBADH BLVRB NMNAT3 BCL7A PAFAH2 ZNF423 REEP2 AGTPBP1 ROBO3 PTER SCAMP5 NRN1 SDK2 CSF3R C17orf113 FGD4 SPARC BMP7 SUMF1 PFKFB4 AMOTL2 FRZB TMEM70 FABP3 DPYSL3 MEF2C LMLN SORCS2 ANKRD50 TUBGCP5 TGFBR3L ZNF334 ZCCHC17 SLC25A29 INPP5D NPL ACOT7 UBXN2B SET CTXN3 CFAP263 CSNK2A3 WNT7B MAGI1 PLEKHB2 MPPED1 FAM174B RASL11B SLC25A22 MAPRE3 HGH1 SLC9A8 NLRP1 DPYSL5 SLC66A2 RAC3 SEMA3C SATB1 MORN2 NFIC ABHD6 MTCH1 STXBP1 SERF1B ARHGEF17 TTC7B PC DPP6 ZMIZ2 MAOB VDAC1 CCDC163 AGPAT2 ZKSCAN8 PTPRZ1 ORMDL3 CSAD CMAS PRELID2 PLPP6 USP11 PTTG1 MMS22L SPAG16 NET1 TTC9 CEP170B ATP1A2 SH3PXD2A BLOC1S6 GALNT11 CTPS2 EFR3B VAMP2 UGGT2 NEUROD6 CYBC1 UACA SERTM1 WDR13 GATD3 QPRT GALNT7 ADHFE1 BSN PPARD MRPL1 SLC28A2 CEMIP ADGRL1 GLRA3 PLA2G4C RCE1 ZBTB18 IDH3B GDA WWC3 NUDT16 NCKIPSD NUMBL PNPO FAM114A1 TCIM ACSL4 ATXN7L3 XK BTG2 ATF7 FASN EFCAB6 FAM3C DIRAS2 EYA4 CCDC34 C5orf63 RPH3A SNX29 FREM3 RCL1 PGK1 TXNDC16 LPP ATXN7L3B SNX10 PAFAH1B2 STMN3 RTN4R GPM6A CBX6 DYNLL2 PHACTR4 FAM110B GPCPD1 RFTN1 LZTR1 PRR4 NCS1 HSD17B7 LAS1L ENO1 POLR3H B4GALT3 GSTO2 KLHDC8B SBF1 ID2 CRMP1 KRABD1 LRRTM2 ADAMTS18 GJD2 RAMP3 DSTN ATOSB KIF3B PCMT1 SIRT5 NRBP2 ZKSCAN7 TYW1 SLC37A4 KCNJ16 PLBD2 PSD2 DIAPH3 CCNI CLMP PTPRF DDAH2 TAMM41 ARHGAP39 VDAC3 NBL1 DOC2A BABAM2 SMYD2 GOT2 ZNF41 MC4R ZC2HC1A EHD3 APAF1 TRAK1 FN3K KLC1 C2CD4C BTBD8 NUS1 ARHGEF37 ARF5 SLC37A2 USP2 NEK9 PI16 GPR26 CD47 L3MBTL2 SETD7 NT5DC3 DYNLL1 CRIP2 AMOTL1 ATP6V1E1 HSPA8 EGFL6 BCL9 CCND2 KIFAP3 RTP1 PPIH ARHGEF4 KRAS GALNTL5 SERF1A AK4 C1orf53 TUBB2B HPCAL1 NGB SEZ6L PDHA1 SLC35F2 PVR TLN2 RASGRF2 DPY19L1 RTBDN SLC2A6 SPRYD3 ATP2B4 RFLNA PJA2 ZNF395 TMEM47 CCDC184 GNG3 POMGNT2 RAB6A FAM81A MAN2B2 ZDHHC20 GALNT15 RABGAP1L SNN SLC1A2 ARHGAP24 DLC1 BRD3OS PGM5 RTN2 ENKUR SREBF2 GPC4 NEK5 CDK16 CHST8 TEX2 PRDM12 AGFG2 PCYOX1L PCBP3 CLEC4G POLD3 PARVB ADAMTS16 COLEC12 HMGCS1 ESYT1 OAZ1 SLC17A7 CHP1 ALYREF HRK IRGQ DUSP2 RASGEF1C FAM234A BLVRA PIGC MORN4 MTFMT RAP2B CH25H IQGAP1 CYRIA SPRING1 WDR93 PGM2L1 ATP1A1 UVRAG SPDYE8 LIMK1 C6orf89 SLC9B1 AGO4 S100A10 LIN54 GABBR1 LYNX1 SGTB FAM50B RAB6B MKS1 MCHR1 PAMR1 EFNA1 ALMS1 WASF3 MCCC2 ZNF738 EXOC1 CD164 MEGF8 ETS2 KCNJ6 TBR1 CNTNAP1 RASGRF1 RNF150 PCED1A PRRG3 PREB CLTC CLIC2 GREB1 C3orf80 CCDC28A FAM171A2 PSMG3 SLC2A3 SYP PSMA4 RNF11 SWAP70 KATNAL1 CATSPERT CLXN JPT1 VANGL2 NSMF B3GALT2 RSRC1 LDLR MCFD2 MPI CKB CCK FHL1 C1QL3 ALKBH6 HSPB3 ADGRG1 KIF21A STMN1 PFN2 TSPAN15 ZCCHC12 KCNJ12 LIX1L ZNF57 RHOBTB2 KCNAB2 RBM47 TRAFD1 YEATS4 CDH8 RLIM TTC7A KCNJ9 ATP9B SENP7 ENPP5 MESP1 RBM41 RTF1 DOC2B FUOM FSTL5 RAB2A BPHL
